Paper: PMC9478910
Gene lists read by software from the paper's tables and supplementary files (Rummagene). Names were converted to human gene symbols, whatever the organism studied; row order is not kept.

Column: Table_1.docx-1-Gene
Caption: quality corn, 25% dehulled soybean meal, 18% crude protein, and 3,000 kJ digestible energy (**Supplementary Table 1**)  Click here for additional data file
Genes (7): GIP, PYY, ACOX1, ECH1, SLC25A24, SLC5A10, GCG
